Paper: PMC9701233 (part 1 of 4)
Gene lists read by software from the paper's tables and supplementary files (Rummagene). Names were converted to human gene symbols, whatever the organism studied; row order is not kept.

Column: 42003_2022_4264_MOESM4_ESM.xlsx-DEG_S3vS2-Unnamed_0
Caption: to understand the variation between the newly formed stromal clusters and their parent clusters. **4**  Supplementary Data 4
Genes (613): PDXK, ZFP36L2, MXRA5, PDIA4, LRIG3, RPL18, PRRX2, SYAP1, WWTR1, FZD1, MAP1B, ATP5MC2, PSMB6, TIMP2, RPL11, LDLRAD4, KIF26B, SERPINH1, CD81, PSMA7, PCDH17, USP46, RPS15, HES1, DAP, CLIC1, PDLIM7, IL6ST, COL22A1, F2R, RPL18A, CALM1, HSD17B12, HOXA7, JTB, MAGOHB, TGFB2, ZBTB20, ALCAM, RASL11B, PPIB, CCN1, RPS4X, PDIA3, TTC3, ADAMTSL2, EIF4G2, TNIK, COL1A2, TMA7, FZD8, ABLIM1, LOXL1, BTF3, IRS2, EIF5B, KCNE5, MYEF2, OCIAD2, FAT1, SAMD1, FGF18, SEC31A, WWC2, HSPA5, MN1, TXNL4A, PPFIBP1, MYL6, ACBD3, ZYX, HNRNPM, CCDC71L, RFLNB, GNG5, PAFAH1B1, MACF1, NUAK1, DYNLL1, IGDCC3, NCOR2, JUND, WIF1, RPN2, ZNF462, PEG10, TMED10, ID3, LTBP1, RARRES2, SLC16A9, CCND1, PANK3, EGFR, BCAT1, SCRN1, NAT14, EIF2S2, HNRNPAB, RPS12, ERG, SMARCA2, TAGLN, SPATS2L, ACTR3, MSX1, STARD4, ZFHX4, WNK1, SYNPO, NLRP1, EIF3F, A1BG, WBP1L, IDI1, SPARC, SVIL, MAN2A1, TNC, RDX, VEGFD, MRC2, COX7A2, HSPB1, LMO2, RAB32, FKBP3, RPL30, RRAS, ID1, LOX, RPL10A, SDF4, CHD3, POSTN, LTBP4, RPL10, OSBPL8, PDGFC, S100A6, SEC61B, MORF4L1, LUZP1, BGN, BOC, SPSB1, REXO2, PRKAR2A, GSPT1, STAT3, PALLD, ATP6V0E1, AEBP1, RPS28, FAT3, RPL3, PSMD1, PPP3CA, COPB2, FOXP4, MYH9, CCDC88A, GADD45B, RPS5, MSN, IGFBP5, GLIPR2, BTG1, RPS18, COL18A1, RPS6, TULP4, CRABP1, MMP2, ATP5MK, TSLIG3A, TXNRD1, IL11RA, AFDN, PLOD2, FADS1, COL2A1, SERPINE2, IDH2, MEOX1, DAAM1, RPL9, EIF4G1, HMGCR, GPX8, BNC2, COL8A2, JMJD1C, RPS27A, UBE2D2, ACTG2, FSTL1, FNDC3B, MT-ND5, DACH1, NOTCH3, TLN1, MEIS1, POMP, CLINT1, TM7SF2, RPL22L1, SSC5D, CSNK1G2, ANTXR1, TRPS1, UQCRB, SPCS3, RPL41, RPS2, SEMA6A, ACTN1, PRDX1, SC5D, FDPS, MRPL14, KIF5B, SSR3, COPB1, GALNT1, MAGED2, CNBP, RPS21, SNCAIP, SH3KBP1, HIF1A, CAPN6, NEFM, KTN1, AGO1, MSMO1, MORF4L2, VDAC1, EMP1, FMNL3, RHEB, IL13RA1, CDON, YWHAZ, MTPN, SCUBE3, ACTN4, MLLT11, OLFML3, PTN, FASN, PJA2, RACK1, COL4A1, NEXN, COL11A1, CTNNBL1, CDC42EP5, SOX4, MT-ND3, KANK4, VCP, CMC2, DAD1, CAST, RPL29, USP9X, BST2, SKIL, RPS9, SURF4, ABRACL, FBN1, GUK1, SEMA3A, SKI, NDUFAF8, DSEL, SLK, VCL, POLR2L, SEC61A1, MAP1LC3B, RPL32, PEA15, RPLP0, GAPDH, BCL11B, GFPT1, CTNNBIP1, PLS3, MEST, SLC22A17, CSRP1, CLTC, OGFRL1, ENC1, KRAS, HSP90B1, ACTG1, TENM3, C1orf122, EPHA4, TMED2, RBMS1, CDH2, FTL, LPIN2, TPM1, ASAP2, FBLN5, OST4, SMYD3, ITSN2, NACA, LRRC17, CDH11, RAB34, RPL4, VIM, TCEAL9, ZNF48, RPS24, ITGB1, EBF2, WDR1, TM9SF3, MYL9, ISG15, CANX, PLPPR3, MT-ATP8, DDAH1, THY1, RPL27A, EIF3E, PDAP1, RPS14, UBXN4, ENPP2, PHACTR3, GORASP2, TWIST1, COL25A1, RPL8, ADAMTS6, SAMD11, HTRA1, INSIG1, SNX3, ACLY, TSPO, RRBP1, OGN, FZD2, TMPO, SLC39A7, RPLP1, SEC61G, CNKSR3, SLC7A11, SEC11A, PRXL2A, UACA, MGP, CEP135, TCEAL7, GOLIM4, SULF2, RPSA, SERP1, SNAI2, GTF2I, DYNC1H1, CKB, QPCT, EGFL6, FBN2, AKAP12, RPS19, TCF4, GNB1, UCHL1, CALR, PHB2, UBA52, PNRC1, PIK3R1, PPP1R14B, MCRIP1, GOLGA2, NEDD9, CXXC4, RABAC1, H1-10, RPL6, SYNCRIP, MARCKS, COPE, ANXA2, CCDC6, IGFBP7, APBB2, SBK1, APP, BARD1, UGP2, DNAJC8, MVD, COL1A1, GOLGA3, SRPRA, ACOT7, FN1, SMAP1, FJX1, SRM, PDIA6, HIP1, SELENOF, RPL34, DLC1, BMPR2, BCL9L, DDX5, BZW1, KPNA3, ARCN1, RAB2A, NMT1, YBX1, CALU, GSTP1, ANKRD50, SPIN1, CDKN1C, EFNA3, ACTA2, RPS23, ITGA11, DSTN, RPL14, APPL1, NANS, OAF, RPS15A, RPS13, PSMC3, HDLBP, MAP4K5, IQGAP2, CXXC5, NET1, FAM114A1, RPL37, SELENOW, ARF1, MYL12B, TXNIP, RPS3, EMILIN1, ADRM1, MDFI, TUBA1A, VEGFB, EIF3J, SGCB, CSRP2, RGCC, PRELID1, FERMT2, HES6, RGS10, CYCS, ARL1, MAGED1, SAR1A, MT-ND2, ENOX2, NTM, GAS1, SCD, ARHGEF40, ADI1, DZIP1, NT5DC2, USO1, MFAP4, TIMP1, INKA1, PNISR, RER1, LOXL2, ENAH, STAU1, COL9A2, RGS2, TCEAL8, TMSB4X, ROMO1, ARHGAP6, TOP1, RPL24, ACAT2, NR2F2, LIMS1, MZT2B, UQCRQ, RPL36, UBTF, CNN2, CCND2, RPL19, LUM, GFUS, FAT4, SGCD, HMGCS1, ADGRL1, COL9A3, FRZB, TNFRSF19, ACSL3, PRICKLE1, RPL13, ARPC2, S100A11, PAPPA, RPS7, DRAP1, NUCB2, C1QTNF4, HDIP1, MTDH, SCX, RAI14, FADS2, COL5A1, PSMD7, ANXA5, ELK3, RPL35A, TRAM1, RPL12, RPS3A, LPP, VMP1, COL4A2, TPM4, SH3BGRL3, FST, USP14, FLNA, BICD1, DHCR24, PSMD2, IDS, SHISA2, SNF8, SELENOM, RPL5, YIF1A, AFF3, EZR, NAXE, KRT10, GAS2, HRAS, P4HB, SEMA3C, ITGAV, PHLDB2, MPHOSPH10, CREB3L2, MRPL20, EIF3L, PLPP1, RPL7A, PPDPF, MANF, COL3A1, PMEPA1, PSMD11, TCEAL4, XBP1, LIMCH1, FAM89B, GADD45GIP1, ZFHX3, TANC1, RPS8, FGFBP3, ARF4, RPS6KA3, SNRPN, CHLSN, FIBIN, ARPC5, GXYLT1, MT-CO1, CALD1, DNAJC3, FARP1, FGFR1, LDHA, SFRP1, NDUFB2, CNN3, RYBP, NRDC, CKAP4, NR2F1, PSMD14

Column: 42003_2022_4264_MOESM4_ESM.xlsx-DEG_S4vS1-Unnamed_0
Caption: to understand the variation between the newly formed stromal clusters and their parent clusters. **4**  Supplementary Data 4
Genes (509): CSRP1, CCNY, RAB32, EIF4G3, COL6A3, LSM4, AMOT, CCDC6, ATP5MC2, FHOD3, TCF4, GYPC, CDKN1C, FGF13, MXD4, SEC11A, TOP1, LIMS1, MYL1, FRMD4A, COL3A1, PDZD2, NAV2, SYT6, SEMA6A, TSHZ1, SEC61B, WBP1L, MYL12B, TPI1, ID2, HMGB2, KPNA2, DYNLL1, TCF15, BTF3, ZNF462, CNBP, SLC16A9, CDON, H3-3B, LEFTY2, CCN1, DDAH1, RPL7A, RPL18A, NT5C, RGCC, PAPSS1, MXRA5, PLS3, ANKRD50, TLN1, LTBP1, KLF12, HTRA1, VEZT, COL8A2, CDCA7, RDX, PDLIM7, MSH6, PRICKLE1, GPC3, MRPS26, TMSB4X, MT-ATP8, RPL22L1, SH3BGRL3, NGFR, SMC4, ENC1, NUCLEOLIN, NEXN, FN1, ZNF704, PEA15, STC1, MT-CO3, TCEAL9, HDIP1, BGN, TYMS, ROMO1, ST6GAL2, AHCY, DDAH2, RGS4, PPP1R1A, RPS9, NEFL, MMP2, PEG10, SEC31A, RPS7, COL18A1, DCN, TMPO, SIX1, RPL29, IRF2BP2, ENAH, CALD1, PAX7, GNG11, CCT5, FHL1, PSIP1, MCM7, ADAMTSL2, NCAM1, PAICS, CEMIP2, MYC, COPB2, SMS, MT-CO2, PRMT1, RPS23, SH3BGR, DNMT1, PJA2, MEX3A, FTH1, CCDC80, DAB1, CD81, DCX, EEF1B2, CCND2, ZBTB20, LAMC1, CDH11, MT-ND4, CRABP2, F2R, SULF2, RPSA, AP2A2, PIK3R1, MET, TMEM97, NLRP1, SNRPN, IGFBP5, CSRP2, MDFI, KIF21B, KREMEN2, GOLIM4, SYDE2, PLP1, HSP90B1, MLLT11, RYBP, RGS16, FOXP4, CCT8, HNRNPF, TCEAL8, TAGLN, IGFBP2, NR2F2, MRLN, TPM1, SPARC, GALNT2, USP9X, REV1, JUN, FAT3, EZR, HELLS, UBTF, DLC1, STK38L, RALGPS2, CXXC4, PMEPA1, NT5DC2, ECI1, SCUBE3, CLCN5, COL6A2, CNN2, NFIA, RAB30, CALR, HP1BP3, ATP5PO, NKAIN4, GAS1, DACH1, KTN1, VIM, MAD2L1, NAT14, FBN1, PTGR3, PRDX2, CDH15, ATP5F1E, CNN3, TGFB2, DMRT2, PCNA, KIF5B, OLFML3, PLK2, NEDD9, EML4, HMGA1, SPATS2L, ASAP2, C1orf122, SFRP1, ATP5MG, AEBP1, CHD7, PITX3, RPS13, GAPDH, FIBIN, ENO1, RPS29, PDLIM3, PAFAH1B1, RPS4X, RPS5, IFITM3, AKAP12, CENPU, ACSL3, RPL22, NTM, BCAT1, FAT1, DYRK2, KIF26B, EPHB2, RPLP2, RPS11, RPA3, TMEM167A, NEFM, PKDCC, EPHA4, TTC3, KDM5B, CNKSR3, EIF4EBP1, FSTL1, MYL9, HSPA8, CHCHD10, TPM4, GADD45B, MAN2A1, TMEM131, DUT, ISLR, RPL3, RUNX1, RPL36A, BIRC5, CDK4, FSCN1, RPL12, CDO1, ANP32B, PDHA1, S100A6, SKIL, ADGRG2, APEX1, CYC1, FNBP1L, ACTN1, RPL6, EDN3, MCM6, PHB2, DDX5, VEGFB, PPIB, RPL18, SERPINH1, LGR4, MCM4, POLD2, LDLRAD4, PRDX4, COL1A2, PITX2, SMC6, RPS15, KPNA3, RPL41, ZFHX3, SLC25A5, DEK, COL1A1, SNRPF, ZC3H13, UNCX, CTHRC1, RYR3, ATP2B4, ZNF827, MANF, MFAP4, ZNF48, JMJD1C, KDM6B, ZFHX4, FGFR4, TANK, RBFOX2, EMP2, GNB1, RAN, SBK1, NYNRIN, COL5A1, MAP1B, MRC2, TTN, RPL31, SCX, TAX1BP1, COL2A1, ATP5F1B, TULP4, WNK1, ITM2A, PCDH17, EIF4G2, SVIL, EMC10, HSPD1, AKR1B1, MYH9, TGFB1I1, TNKS, TCEAL4, SSBP2, IGFBP3, ACTC1, TUBA1B, TMEM87B, ADGRL1, MCM3, AGO1, SERPINF1, APP, RRM1, RPL10, PRDX6, FARP1, TKT, FLNA, IMPDH2, TSPAN9, BMPR2, TNFRSF19, RFLNB, HIF1A, ARF1, ANO10, MAGI1, SLF2, FAT4, IDS, AKR1C2, KCNE5, RASL11B, DBN1, MID1, EIF3F, FBN2, TCF12, USP46, PPA1, COL5A2, PARM1, SH3GLB1, HSPA5, SAMD11, CHD3, QKI, ATP5IF1, UCHL1, SH3BGRL, GGCT, MT-ND1, TLE5, SSC5D, LRP5, PKM, TXNIP, PTTG1, JUND, IL1RAPL1, ACTG2, NOP58, CCDC88A, FGFBP3, FJX1, OSBPL8, RND3, SIVA1, NENF, NPTX2, PDGFC, MORF4L2, EIF3B, LOXL1, RPL8, HSPE1, CXCR4, RBMS1, RANBP1, RPLP0, URI1, BSG, ELK3, HSBP1, UBC, C1QBP, ALCAM, RPS10, UBA52, OAF, BCL11B, CLSPN, MT-ND3, GSTA4, DLK1, MT-CO1, NOTCH3, MAGED2, CLIC1, MAP4K4, MN1, CDH2, COL22A1, JAM2, SAMD1, HES1, CELF2, NR2F1, BST2, TXN, OGN, HSPB1, CD24, FST, PLPPR3, ZC3H7A, TUBA1A, MGST3, COL21A1, ZFP36L1, LEFTY1, TGIF1, MYL6, FRMPD1, NDUFS4, SMC5, FGF9, PRRC2B, APBB2, RGS2, PAX3, VCAN, RIF1, GMNN, MTHFD1, AFDN, PALLD, PDGFA, SOX11, UBXN4, UQCRH, FRZB, ATP2B1, UQCRQ, AHI1, ITGB1, ACTA2, SLITRK4, PTPN14, HES6, EBPL, ADAMTS6, ATAD5, S100A11, SGPL1, IGDCC3, MEIS3, GINS2, HSP90AB1, RPL27A, RBMX, GOLGA2, CAPN6, C1orf54, NASP, PCOLCE

Column: 42003_2022_4264_MOESM5_ESM.xlsx-S2vS3_DA_Peaks-gene_name
Caption: We next investigated differences in chromatin accessibility between MFib1 and Fib2 using Signac. 10,6**7**  Supplementary Data 7
Genes (213): DUSP1, CRLF1, FMNL2, MINAR1, GLRA2, SHISA3, MYO3B, INTS9, KIAA0513, SFMBT2, APTX, MYO1B, SLC6A17, LNX1, ETS1, HYI, EPB41L2, RALYL, ASIP, PLAC8L1, CDH20, MACROD2, PITPNC1, ITGAV, FAM241B, NKX6-2, CSNK1G1, LSAMP, YTHDC2, POLR2M, LRIG3, XXYLT1, CUEDC1, WIF1, SLC39A11, GFRAL, OPRK1, SLIT3, HMGA2, ZFAND3, COL6A2, HAUS7, NFATC4, SLC18A1, PTPN5, KCNMB2, VPS13B, PPP2R2B, GRIA2, CCDC178, C13orf42, PLCB4, TLN2, CHD6, KCNG1, API5, STARD8, MICU2, SH3RF3, COL13A1, GPRIN3, ZNF532, FMN1, TRIM29, RAB3C, PTPRM, ROBO2, SND1, ANKS1B, AMY1C, MYLK, UBE3D, LIMCH1, EIPR1, NYNRIN, PPP1R10, ANXA6, ARX, NOS1AP, LPIN1, SRRM2, TMEM242, ACAN, CT83, H3-3B, EXOC4, EMX2, DGKH, FMO3, MBD5, ARHGEF1, LRATD1, COLEC10, GLIS1, CBFA2T3, FARP1, PTGFR, ZFPM1, UTP25, EGLN2, SIM1, ACVR1B, SYNPO2, MAMDC4, GALNT9, TBL1XR1, LRIG1, LIX1, CDC42BPB, TMEM132C, PMS1, BMAL1, FBN2, ASB15, HUNK, KLHL29, ARHGEF3, SHANK1, PCBD2, SHISA6, PRKCH, SHCBP1, ZBTB20, STAC, DCHS1, FIGN, BICC1, ITGB1, ZFP62, KLKB1, NYAP2, ST6GAL2, PRDM2, C1orf94, FERMT2, BLID, ZFHX3, GRIN2B, TPM1, SPATA18, SENP2, ATP8A1, GHR, PTH2R, DLGAP1, GPX7, RNF138, A2ML1, GLRA3, NINL, HABP2, SLC5A12, FHIT, TBX1, ALDH8A1, CH25H, RFLNA, TCF4, KCND2, PID1, SIX3, RETNLB, ZFAT, TULP4, PDE4D, ZNF385D, GAS2, COL21A1, INPP4B, AGXT2, CALN1, C1QTNF7, ROR1, STEAP1B, MSR1, ZBTB34, GASK1B, IL1R1, PRKCE, NFE2L3, ZPLD1, NRP2, PKN2, CTNND2, SNCA, NUAK1, ST8SIA4, THEMIS, CKMT2, IGF2R, PRDM5, BHLHE40, CNTNAP5, SPRY2, PALLD, EGFR, DLC1, PLXNA4, BANP, NFIX, TACC2, C1orf21, NFIA, CLCN4, CAMTA1, GPC5, AHR, PUDP, TTC39B, SYNJ2, NXNL2, RALGAPB, NFATC1

Column: 42003_2022_4264_MOESM5_ESM.xlsx-S2vS3_DA_Peaks-gene_id
Caption: We next investigated differences in chromatin accessibility between MFib1 and Fib2 using Signac. 10,6**7**  Supplementary Data 7
Genes (211): FAM241B, ZNF532, SLIT3, SHISA6, PTH2R, FMNL2, PLAC8L1, CCDC178, EIPR1, TMEM242, CBFA2T3, NINL, EGFR, ATP8A1, KLKB1, SRRM2, ARX, FARP1, EMX2, ARHGEF1, NFATC4, OPRK1, PRDM2, A2ML1, LIMCH1, CHD6, C1orf21, PDE4D, GFRAL, DUSP1, C1orf94, LIX1, ALDH8A1, NUAK1, ZFP62, MYO1B, CNTNAP5, ASB15, RALGAPB, CKMT2, PITPNC1, GAS2, CTNND2, BMAL1, APTX, TTC39B, HYI, DGKH, TLN2, EXOC4, NFE2L3, PRKCH, NYNRIN, COLEC10, NOS1AP, DLGAP1, ST8SIA4, COL6A2, HAUS7, ROR1, SLC18A1, ZFAND3, NYAP2, NXNL2, VPS13B, MYO3B, GPX7, C1QTNF7, FHIT, TULP4, SLC6A17, WIF1, HMGA2, COL13A1, ACVR1B, GRIN2B, EGLN2, SLC5A12, BLID, CT83, GPRIN3, CSNK1G1, STARD8, KLHL29, YTHDC2, NFIA, GASK1B, PPP1R10, LNX1, EPB41L2, CAMTA1, GLIS1, MSR1, ZFPM1, PPP2R2B, LPIN1, XXYLT1, SHISA3, SYNJ2, UBE3D, ITGAV, ZFAT, TBX1, SPRY2, MINAR1, LSAMP, ZBTB20, FMO3, CLCN4, UTP25, PTGFR, ETS1, MACROD2, CDH20, SYNPO2, GPC5, PMS1, GRIA2, MYLK, SH3RF3, AGXT2, SHANK1, GHR, H3-3B, SENP2, PUDP, SND1, LRIG3, DLC1, PTPN5, PID1, TRIM29, SFMBT2, RALYL, TCF4, SIM1, GLRA3, SLC39A11, NFIX, PKN2, NKX6-2, ST6GAL2, ARHGEF3, ANXA6, ROBO2, ZNF385D, RAB3C, RETNLB, PRDM5, NFATC1, MAMDC4, KCNMB2, TPM1, HABP2, LRIG1, TBL1XR1, CUEDC1, ANKS1B, THEMIS, POLR2M, BANP, GLRA2, IL1R1, CCDC195, API5, AMY1C, PLCB4, SPATA18, INPP4B, ITGB1, PALLD, TACC2, RNF138, PCBD2, SNCA, C13orf42, NRP2, FBN2, CRLF1, MBD5, SHCBP1, CH25H, KCND2, HUNK, STAC, CALN1, AHR, SIX3, MICU2, FIGN, INTS9, ACAN, PLXNA4, GALNT9, KIAA0513, TMEM132C, FERMT2, PRKCE, LRATD1, COL21A1, KCNG1, PTPRM, DCHS1, IGF2R, ZPLD1, CDC42BPB, ASIP, FMN1, BICC1, ZBTB34, STEAP1B

Column: 42003_2022_4264_MOESM5_ESM.xlsx-S2vS3_DA_Peaks_Motifs-motif_name
Caption: We next investigated differences in chromatin accessibility between MFib1 and Fib2 using Signac. 10,6**7**  Supplementary Data 7
Genes (553): TFAP2B, NEUROG1, RFX5, NR2F1, PRDM4, DMRTA2, ZFP57, BCL6, USF2, TFEB, POU4F1, KLF2, SOX2, CDX4, GRHL1, REL, IRF6, OSR1, MSX2, CLOCK, OLIG3, SNAI2, PDX1, ZBTB26, HSF1, SP4, ZIC5, HOXD8, HOXA7, TEAD3, EHF, IRF1, HES6, EGR4, NR4A2, PPARG, IRF9, GLIS2, BACH2, KLF4, NRF1, MAX, HOXC9, HES2, MAFA, SOX15, ATOH7, PITX2, NRL, MSANTD3, HOXB8, ETV6, NR5A1, SOX9, ZNF449, OSR2, HOXB13, ETV4, TLX2, KLF10, GLI2, ELF1, HSF2, NFYC, BARX1, SPI1, NHLH2, RORC, MYF6, FOXG1, CENPB, SRY, E2F7, NFIC, MAZ, HOXA2, DRGX, ARNT2, HOXC4, BACH1, FOXK2, LBX2, YY1, VDR, ZNF317, ZIC3, FOXA1, NKX6-2, POU3F4, HOXA13, FOXF2, MEIS1, ESRRB, ZBED1, HOXA10, TGIF2LX, SP2, CREB3L4, MAFK, MSC, ERG, RELA, CDX2, PITX3, ZNF143, MAFF, EN1, EMX1, ELF5, GATA5, ZNF354C, NR4A1, FERD3L, TCF4, HES7, THRB, ESR1, MYCN, ELK3, RXRB, ZNF24, HOXC13, NR2C2, MEF2D, HAND2, FLI1, XBP1, BCL6B, NR1I3, NOTO, KLF3, TBR1, FOXB1, HOXB7, TFAP2E, HOXB5, ZNF382, FOXP1, LEF1, E2F2, ZNF740, SOX10, ATF3, GCM2, FOXO3, MLX, ATF6, NFATC4, PAX5, MEOX1, NFIB, TBX3, NKX6-1, VSX2, TP63, BARHL2, FOXC2, KLF14, SP8, RFX4, REST, CREB1, NR2F2, GATA1, SOX21, TCF3, BHLHE22, KLF17, TFE3, GATA4, FOXI1, ZNF263, NR1I2, ZNF652, FOXO6, HOXB2, GMEB2, HES5, POU1F1, PAX3, POU3F3, DMRTC2, OLIG2, ELF2, POU2F3, SP3, KLF13, ELK1, GLI3, ZIC4, TWIST1, RORB, PKNOX1, PITX1, PAX6, POU5F1B, VAX2, FOXD1, PRDM1, HOXA5, MEIS2, SPIB, BHLHE23, FEV, HOXD4, TBX6, UNCX, TEF, TGIF2, KLF6, HNF4G, IRF7, ONECUT3, MEF2A, HESX1, ETV2, LMX1B, GATA2, ESR2, LBX1, ZNF135, HOXB6, MIXL1, LHX9, MEF2C, FOXN3, ZNF282, ETS1, SP9, HOXA6, GSX2, NR6A1, EN2, MTF1, DBP, MEIS3, RHOXF1, ELF4, ZNF16, GCM1, FOXE1, RORA, POU6F2, NEUROD2, TEAD2, SPIC, E2F1, OTX1, STAT3, GLIS1, BHLHE41, DPRX, NFATC2, SPDEF, SOHLH2, CTCFL, PRRX1, RUNX3, SCRT1, EGR2, TBX21, FOXP2, ZNF528, MYC, KLF9, MLXIPL, HOXA4, MYOG, RAX2, LHX1, NR2C1, CDX1, TCFL5, ZSCAN4, CEBPB, ZNF148, IRF2, RFX1, DLX6, STAT1, FOXD2, NFATC3, NKX2-5, SCRT2, HNF4A, FOXL1, CEBPA, ZEB1, SOX12, EVX1, POU4F3, MEOX2, PAX9, HIF1A, POU2F2, RBPJ, SIX1, FOXO4, ETV1, ZNF75D, NEUROD1, EOMES, VAX1, EBF3, TGIF1, INSM1, SMAD3, TP53, JUNB, SP1, NFYB, LHX2, BATF3, ZBTB6, NFKB1, MYF5, TCF7L1, HEY1, SOX13, ZNF136, MNX1, NR1H4, ZNF684, HINFP, GRHL2, FOS, HOXB4, DLX5, VSX1, IRF8, FOSL1, THAP1, PBX1, HEY2, MSX1, ATF2, IRF5, ISX, JUND, NFIA, MYOD1, PBX3, GSX1, NKX6-3, SOX14, NKX2-8, TEAD4, TP73, NKX2-3, TCF7L2, CREM, TFCP2, SNAI1, FOXH1, ERF, FOXA2, EVX2, SNAI3, POU6F1, ZNF384, NFE2L1, LMX1A, HOXD9, ZNF140, POU3F2, ZKSCAN5, BATF, PKNOX2, BSX, USF1, MZF1, BARX2, CEBPG, ZBTB14, EGR3, DUX4, NR1D2, ZNF460, SMAD5, NFIX, PAX7, MGA, TFEC, ZNF341, ALX3, ARGFX, RAX, ONECUT1, CTCF, OVOL2, ZBTB32, ZFP42, HOXC10, NFIL3, CUX1, RFX7, FOXK1, MITF, PAX4, NR3C1, POU4F2, FOXC1, BHLHE40, KLF11, ZNF682, VENTX, NFYA, ZBTB18, ATF4, HOXD10, MSGN1, ETV3, SIX2, CEBPD, E2F3, ISL2, MYBL1, HOXD3, GSC2, HOXB3, HNF1A, ZBTB33, POU5F1, FIGLA, CREB3L1, PROX1, ELK4, PAX1, TBX4, HOXB9, E2F6, ESRRA, CUX2, GABPA, ZNF410, HOXD13, EBF1, HOXC12, HOXD12, OVOL1, OTX2, LHX5, GATA6, SOX4, KLF5, PLAG1, PHOX2B, HMBOX1, TFAP2C, SREBF1, PBX2, TBX15, HOXD11, NFKB2, TBX2, PLAGL2, TCF7, SRF, ZBTB12, CREB3, HIC2, KLF16, ZBTB7B, JDP2, NHLH1, FOSL2, ASCL1, RUNX2, ZBTB7C, RFX3, SHOX, YY2, LHX6, IRF4, THAP11, EGR1, OLIG1, PHOX2A, EMX2, E2F8, RELB, HSF4, HOXA1, FOXA3, HOXC8, ETV5, RXRG, NR1D1, SREBF2, ZBTB7A, TBX20, ESX1, SOX8, HNF1B, TBX19, MYBL2, KLF15, RFX2, IRF3, TBX1, POU3F1, GATA3, PPARD, GFI1, GBX1, NEUROG2, VEZF1, ELF3, MXI1, FOXP3, DMRT3, SOX18, NFE2, ETS2, MNT, PRRX2, CEBPE, ONECUT2, ZNF274, GBX2, NKX2-2, TEAD1, RARA, DUXA, TBX18, RREB1, HOXC11, TFDP1, ZSCAN29, MAF, ZKSCAN1, HOXA9, TGIF2LY, JUN, E2F4, IKZF1, HLF, ZIC1, MEF2B, HES1, POU2F1, TFAP4, MAFG, GSC, BARHL1, GLIS3, TBX5, TFAP2A, MYB, TBXT, ATF7, NR3C2, PROP1

Column: 42003_2022_4264_MOESM3_ESM.xlsx-Fibroblast_1-Unnamed_0
Caption: renal disease. To generate kidney organoids to model TGFβ responses, we adapted the protocol of**1**  Supplementary Data 1
Genes (354): HES6, SFRP1, BEX4, CTHRC1, MCM6, HMGB1, ID1, COL6A3, CLU, DCX, CDH15, PTMS, CCND2, GNAI2, NPM1, COTL1, TMSB10, DEK, ADGRL2, RPS14, DST, COL21A1, RPL8, TMEM131, BEX2, APLP2, TAX1BP1, NELL2, ODC1, RPL35A, CCT2, PCOLCE, SPATS2L, ITM2C, MSH6, PPP1R1A, RPL12, DUT, HOXB7, SAT1, TAGLN3, MCM4, AMOT, PAM, DCC, GAP43, NASP, GOLIM4, NUCLEOLIN, LSAMP, LMO4, CSRP2, PLTP, IGFBP5, LY6H, MRC2, PARM1, UQCRH, RPL4, SULF2, SRSF7, KIF21A, TPM1, RPS15, RPL18A, MT-ATP6, YBX3, STC1, AKR1C2, KDELR1, ACAT2, AHCY, MYEF2, RAB2A, MSX1, TPM2, COL2A1, SMARCC1, FEZ1, SIX1, FGFBP3, RPS7, HNRNPD, CDH6, TNNT1, ATP2B1, HELLS, PAX7, MCM5, RPL22, SUCO, ENO1, UCHL1, SIM1, RPL22L1, NENF, FNBP1L, ANP32B, LAPTM4A, JAKMIP2, PDGFC, HNRNPA1, ATP6V1G1, TSC22D1, C15orf61, SNRPN, AKAP12, PDGFA, SLC38A1, ID4, RPL7, CNN3, S100A6, HES4, CXXC5, EIF3A, EDN3, NICOL1, FAT3, RPL14, RGS16, RPL35, RPLP0, PAX3, STMN1, MSMO1, CENPF, RPS15A, RAB31, KIF1B, EVA1B, EFHD1, H1-2, RPL6, NR2F1, UBA52, RPS6, NRK, LDHA, NES, ARL4C, MCM7, TUBA1A, RPS16, CHSY1, UBXN4, MET, HSPD1, RRBP1, YBX1, SOX11, NKD1, CCT4, NOP58, ID2, GABARAPL2, RPL10A, CCT5, ISYNA1, LDHB, SOX2, RPL19, GNAS, APCDD1, PMEPA1, TUBB2B, CRABP1, RPL3, JUND, FBL, EMILIN1, DCN, FUS, RND2, DMRT2, PDCD5, PRDX4, VAMP5, CDK6, ACTC1, TCF7L2, CLCN5, FZD3, SERBP1, SLC22A17, SELENOM, TMBIM6, LGALS1, CELF2, FDFT1, RPS28, RPS9, AEBP1, RPS8, PCDH17, RFX4, RPS2, PITX2, AFF3, CDK4, TRIL, APEX1, TLE4, SMC4, RPL18, RCN2, NOVA1, RPS4X, TM7SF2, TAGLN2, STK26, SLF2, NFIA, GAS1, ZIC2, TTN, RPS12, LRRN3, RSPO3, PIK3R1, RPL7A, POU3F2, HOXA7, RPL10, DACH1, DYNLL1, TTYH1, RPL41, CKB, EFNB3, ZBTB20, NFIB, ITM2B, UBC, MYC, MAP1A, MLLT11, LRIG3, FGFR4, HMGCS1, FTH1, RACK1, FABP7, HOXA9, PREX1, RPL37, MYL1, PCSK1N, HSPE1, PPDPF, CDCA7, HES1, BTF3, NEB, PSAP, LRIG1, PLPPR3, IFITM3, LIMA1, SELENOK, BOC, RPS18, SPRY1, RPS25, FDPS, HSBP1, FAT1, TMSB4X, EEF1B2, TCF15, EFNB2, MSC, HNRNPU, PLK2, PXDN, APP, COL1A2, PTMA, AKR1C1, FSTL1, NEFM, RSL1D1, DSP, MCM3, SFRP2, SH3BGRL3, PON2, ID3, RPL29, LYPD1, SGCD, RPL36, RPL11, AKR1B1, KCNE5, RALGPS2, NLRP1, CCND1, PPP1R14B, RPS5, RPSA, ATP5F1B, COL25A1, SULF1, RAN, MAP1B, RPS23, ANP32A, GPC3, MEST, MOXD1, SOX4, PTN, TSPAN3, RPL32, APOE, PDLIM4, RPS27A, CANX, SNRPF, C1orf122, PGRMC1, MSX2, TUBB2A, PEG10, IGFBP3, APLP1, TSPAN9, ATP1B1, TTC3, TLN2, HSP90AB1, RAI14, CD24, SMS, SLC25A6, TPBG, CNTNAP2, HLA-A, GINS2, NHERF1, PRDX1, H4C3, RPS13, BEX1, HTRA1, IGFBP7, HNRNPDL, AP1S2, PLEKHA5, FJX1, TMEM65, ATP5MC2, DPYSL2

Column: 42003_2022_4264_MOESM3_ESM.xlsx-Fibroblast_2-Unnamed_0
Caption: renal disease. To generate kidney organoids to model TGFβ responses, we adapted the protocol of**1**  Supplementary Data 1
Genes (284): PRDX1, MSRB2, EIF3F, HSPB1, APLP2, ENC1, FZD1, BEX2, TMEM65, ENPP2, TPBG, EML4, IL11RA, COL1A1, NOVA1, PTN, CENPV, TWIST1, CDH11, TNPO1, ARHGAP28, RHOC, PTH1R, GNAS, FBLN1, CXXC5, BTG1, CALM1, SMOC1, SDK2, PEG10, DST, HTRA1, COL6A2, MYEF2, MEOX2, SFRP2, IRX3, EBF2, SFRP1, TSC22D1, H4C3, FAT3, FERMT2, ODC1, CRIP2, HEY1, MSX2, NR2F1, UCHL1, VCAN, BICD1, DDR1, DDR2, THY1, SEMA5A, PHLDA1, BEX1, GABARAPL2, PRDX6, TTYH1, LYPD1, NHERF1, KIF21A, ANXA2, MXRA5, APLP1, COL18A1, GKAP1, TRPS1, PSIP1, TUBB2A, APCDD1, BCAT1, DCC, NR2F2, BOC, CCND1, PSAP, IGFBP7, COL2A1, TSPAN3, FHL3, CNTNAP2, ZFHX3, NEFL, TCF4, ISYNA1, RTN3, BSG, RCN2, TRIM24, PON2, VEGFD, NFIA, SLC22A17, EZR, VAMP5, PLTP, CD81, SNAI2, SOX4, TTC3, RPL32, LAPTM4A, VCAM1, MYH10, PDGFRA, COL4A2, COL6A3, ZFP36L2, LPAR1, COL6A1, LIMCH1, IGDCC3, TYMS, COL1A2, ITM2C, CKB, CD99, SEMA3A, LDB2, CDH6, TUBA1A, RPS18, POU3F2, PLXDC2, JTB, LY6H, TMEM47, PCDH18, ZIC2, TPM1, NKAIN4, INKA1, COL5A2, KDELR1, NLRP1, GAP43, CLMP, EFNB3, TUBB2B, TAGLN3, LUM, HES1, CPE, FBN2, PARP1, NELL2, FOXP1, COL5A1, EFNB2, RPL10, MLLT11, RND2, GAS1, MAP1A, RPL14, TPM4, CTHRC1, PLEKHA5, PLAGL1, ID1, RAMP2, HES6, ID4, NFIB, CALD1, AP1S2, PDGFRB, HMGA2, NAT14, LGALS1, PCOLCE, NES, NEFM, MYL12A, ACTB, LRRC17, HSP90AA1, COTL1, VCL, DACT1, BCL7A, DACH1, PREX1, DCX, CITED2, DACT3, RPS12, RSPO3, CNN2, CRTAP, COL12A1, CHD7, RFX4, ARL4C, PDZRN3, RBP1, NKD1, EDNRA, PAX3, TIMP1, TMSB10, TLE4, BTG3, SYNE2, IFITM3, RBMS3, TGFBI, CLU, PRRX2, LAMA4, MAGED2, EMILIN1, CSRNP3, PRRX1, CDC42EP5, CD248, KIF1B, CRABP1, HOXA9, SPTBN1, GLT8D2, HES4, H1-2, RUNX1T1, CD63, NICOL1, ACTG1, TIMM8B, FGFBP3, TM7SF2, EMC10, ZNF106, ALCAM, CTXN1, GPC4, CLIC1, EFHD1, ZFHX4, MARCKS, SEMA6A, SLC25A4, MAP1B, BNC2, COL3A1, GOLIM4, SPARC, ZBTB20, PCSK1N, MSI2, LOXL2, ENAH, FZD7, PKM, SELENOW, CTSK, PCBP4, HIPK2, ZNRF3, PHACTR3, CDKN1C, CDH2, CDO1, VIM, GAS2, EVA1B, MSX1, LAMB1, FZD3, TSC22D3, IGFBP2, LMO4, SOX2, DMD, S100A11, NCAM1, ATP1B1, AFDN, SUCO, COMT, RPAIN, PAIP2

Column: 42003_2022_4264_MOESM3_ESM.xlsx-MyoFibroblast_1-Unnamed_0
Caption: renal disease. To generate kidney organoids to model TGFβ responses, we adapted the protocol of**1**  Supplementary Data 1
Genes (695): RAB34, F2R, H3-3B, FASN, ACTA2, KANK4, PCDH18, NCOR2, TXNIP, NEFL, EDNRA, MT-ND3, SERP1, GAP43, SEC11A, NELL2, PHLDB2, USP14, PLS3, BEX3, FAM89B, DDIT4, NDUFB2, DACT3, OCIAD2, BGN, LRP1, RPSA, NR2F6, SGCD, IFITM3, SPTBN1, HDLBP, POSTN, ISG15, PON2, IQGAP2, ACTB, PDLIM7, DACT1, FDFT1, PTN, CAP1, KIF21A, SYNE2, PLEKHA5, SSC5D, PALLD, NICOL1, ADGRA2, CHD3, HMGCS1, EFNB3, WBP1L, CDC42EP5, SH3KBP1, CALD1, KIF26B, PGRMC1, SEMA3A, PGLS, FLNB, PSMD11, COPB2, VMP1, DNAJC3, PRRX1, COL2A1, TRIOBP, NLRP1, IGFBP5, FST, RAB32, ACSL3, TPM3, TLN1, GADD45B, KCNE5, MT-CO2, PARVA, TYMS, NDUFS4, TRIP6, RSU1, CTNNBL1, TIMP1, SYNPO, MEOX2, GFPT1, FBLN2, MRC2, RFX3, NACA, ASAP2, RNF7, TGFBI, LRP12, CDKN1C, TXNL4A, MYL12A, ATP5MK, TCF4, MAGED2, KDM5B, MT-ND4, PLK2, CSRP2, XRCC5, SERPINH1, UGP2, AKAP12, RPS9, NTM, NFIC, ARHGEF40, GUK1, SELENOM, CLINT1, RFLNB, NYNRIN, RASL11B, FLNA, SNCAIP, SLC7A11, COL5A2, NUCB2, TENM3, ACBD3, GALNT1, CLMP, PARP1, MEIS1, GOLGA2, MT-ATP8, CNKSR3, FZD2, RPL5, RPL34, FDPS, CHCHD10, RPL3, SMARCA2, RASSF8, ELK3, SDK2, CKAP4, PDZRN3, COL11A1, CNN2, CAMK2N1, NR2F1, SVIL, FYN, IDH2, PAPPA, FAT4, UACA, HMCN1, PSMD14, COL1A1, RPL27A, SYNCRIP, TSLIG3A, APCDD1, GNAS, EFEMP2, RPL32, RAI14, FZD3, RRBP1, EBF2, SNRPN, CDH6, FZD1, CEP135, EGFR, CNBP, TUBB2A, SAMD1, COTL1, LMAN1, SKIL, WWTR1, FAM114A1, GOLM1, MYL9, MVD, LDLRAD4, CD164, ITGA11, DRAP1, ATP5MC2, OLFML3, RPS15A, ZIC2, NKD1, FGFR1, LPIN2, SGCB, IFI27L2, PJA2, PRDX6, RBMS3, PDGFRA, APBB2, FEZ1, ARHGAP6, CITED2, OGFRL1, LOXL1, ACVR2B, IGDCC3, PLXDC2, RAB2A, ARHGAP28, COL6A2, HSPB1, LUZP1, KIFAP3, FSTL1, TRO, CD99, BMPR2, EIF1B, TGFB2, AKR1A1, SNX3, HES1, EVA1B, TUBA1A, PSMA7, SURF4, LRIG3, SEC24D, CCND1, RPS15, NFIB, PCSK1N, PRICKLE1, FHL2, TFDP2, FOXP1, TRIB2, PDIA4, RPL22L1, SBK1, SULF2, MDFI, TIMP2, PTH1R, MSI2, NANS, GFUS, GNB4, TCEAL7, VDAC1, HMGA1, COL5A1, HTRA1, PHACTR3, ALKBH7, CDH11, RPS6, COL6A1, MSX1, MAGOHB, AFF3, NOTCH3, BNC2, GNG5, RAMP2, KRAS, MARVELD1, KPNA3, RAB13, TPM1, COL12A1, COL6A3, TUBB2B, PCOLCE, WDR1, EIF5B, C1orf54, APP, MEST, EPHB4, RPL10, LY6H, PUM3, LMO4, GAS2, APLP2, CCN1, IDI1, COL26A1, METTL9, DYNLL1, DDAH1, PPIB, SPIN1, LPP, ADAMTSL2, EIF2S2, EIF3M, SCD, HMGB2, ADAMTS6, ACTN1, LDHA, SRM, NET1, HOXB7, SERPINE2, NT5DC2, NOVA1, BST2, RPL12, ARPC2, POMP, HNRNPM, TNC, SAT1, MANF, CECR2, SSR3, QPRT, APOE, RPL18A, TGFBR2, FARP1, H1-2, CSRP1, LRRC17, PAM, GADD45GIP1, NHERF2, RPS3A, ANKRD50, ATP2B1, OSBPL8, SEC23A, LPAR1, GOLGA3, SCUBE3, SEC61B, NEDD9, RPL11, TPBG, RGS2, GAPDH, OAF, SOX2, MYH9, RPL18, OST4, PLAGL1, TGFB1I1, ISYNA1, HES4, CRABP2, POU3F2, H4C3, EPHA4, USP46, LRRN3, FAT1, ISLR, CSNK1G2, HSPA5, GLT8D2, WIF1, INKA1, CDON, HDIP1, ITSN2, FKBP14, FN1, SEC61A1, NAV3, VCP, MSMO1, RGCC, CD63, FADS1, BEX1, LTBP4, TCEAL9, BEX2, SSR4, SKI, SMOC1, H1-10, FGF18, CDH2, RPS23, SLC16A9, EIF4A2, HMGCR, COL1A2, NUAK1, CPE, DAAM1, MYH10, SEMA3C, OGN, RPS24, LYPD1, HSP90B1, COL3A1, VCAN, CCDC88A, COL22A1, GLI3, VEGFB, TTYH1, LIMS1, LUM, TMSB10, CTHRC1, NT5C, EMP1, FBN1, A1BG, RBMS1, LIMCH1, ITGAV, PSMD1, RPL41, RPLP0, ACAT2, CLTC, MT-CO1, ALCAM, MORF4L2, TRIM24, SCX, DDR2, LSM4, JUND, DDX5, MYADM, PRMT1, IGFBP7, REXO2, MMP2, SEMA5A, RFX4, KANK2, ODC1, DLC1, RYBP, ACTR2, GOLIM4, MSN, GNB1, BCL11B, CNN3, COPE, P4HB, LOX, FERMT2, COL9A3, IER2, MSX2, DDR1, LOXL2, RND2, SPARC, EIF4G1, ENC1, ID1, PDXK, DAD1, CCND2, FNDC3B, PLTP, CAPN6, MFAP4, HOXA7, FJX1, MT-CO3, COL4A2, IGFBP2, COPB1, CCDC160, MYL6, STAT3, LTBP1, VCL, TRPS1, DESI2, ACTG2, TSPAN3, EGFL6, PRRX2, HES6, S100A11, RPL29, ECI1, CHD7, GTF2I, ARPC5, KTN1, PMEPA1, APLP1, SHISA2, TPM4, UCHL1, CALR, ENAH, MTDH, TNFRSF19, NKAIN4, THY1, FRZB, RPS28, NEXN, MXRA5, PAX3, SFRP1, SLK, PDIA3, EIF3E, ROBO1, FIBIN, RSPO3, TAGLN, KIF5B, VAMP5, ID4, COL8A2, SEC61G, RNF24, TMEM119, EFNA3, PCBP4, RPS4X, TIMP3, PSMC3, NCAM1, RHOC, PHGDH, MAGED1, ATP6V0E1, AEBP1, FBN2, GLIPR2, WWC2, FTL, EML4, PSMD7, DST, UBXN4, DSTN, CRABP1, RRAS, MN1, C1QTNF4, IL11RA, ILK, RPL6, PNISR, SH3BGRL3, CDO1, ARL4C, EMILIN1, RPS7, MAP4K5, EIF3L, LHFPL6, S100A6, TMEM47, TTC3, HMGB1, CENPV, ANTXR1, CACHD1, ERG, MEOX1, GPC4, FZD8, ITM2C, FHL3, CNTNAP2, MPHOSPH10, FCGRT, DACH1, DCHS1, ZNF462, DAP, DHCR24, TPI1, NES, SQLE, SH3BGRL, GPX8, PIK3R1, PXDN, EMP3, ZCCHC24, MYL12B, LAMB1, FMNL3, IL6ST, CCDC71L, KRT10, PKM, KLF3, GXYLT1, TSPO, SPSB1, ATP1B1, STAU1, TLE4, EIF3F, NRDC, DSP, LMO2, IL13RA1, CDC42BPB, CKB, YIF1A, NEFM, UQCRQ, RPS13, CLU, TWIST1, BARD1, HMGA2, FRMD4A, SSR2, S1PR3, DCC, ITGB1, RBP1, ARF4, DSEL, DZIP1, FBLN1, TOP1, RPL7A, NHERF1, PLPP1, BSG, PDGFC, PSIP1, SEC31A, IER5L, ZYX, XBP1, TCEAL8, INSIG1, COL4A1, TRIL, TCEAL4, PDIA6, ABLIM1, LAPTM4A, RPS14, KDELR1, WNK1, IRS2, QPCT, MGP, FBLN5, CYBA, MZT2B, BCL9L, CREB3L2, SMYD3, COL25A1, UBA52, RPL36, OLFM2, DLG5, ACTR3, TMSB4X, PSAP, AMOTL1, RGS10, TPM2, ZFHX3, LGALS1, FADS2, NAP1L1, RPL35A, UQCRB, TES, HMGN1, RPL4, CACNA1G, ZFHX4, AP1S2, ID3, IGLON5
